Paper: PMC12827103 (part 1 of 5)
Gene lists read by software from the paper's tables and supplementary files (Rummagene). Names were converted to human gene symbols, whatever the organism studied; row order is not kept.

Column: Table_2.xlsx-Sheet2-group
Genes (45): MATN3, HGFAC, SERPINA3, FOXL1, A2ML1, FHAD1, OTX2, GDF5, IQCM, SPTLC3, PLLP, MMP1, BCL2L15, WNT1, NR1H4, GPR15, ANXA4, LILRA6, COL6A6, KCNK1, OTOG, FOXG1, CYP26C1, TBX1, PCDHB15, PCDHB8, JPH2, TINAG, CACNA1S, ALDH1L2, HOXA1, PCDH9, PCDHA2, MYOCD, SOX14, HEPACAM, PCDHGA2, BMP5, USP8, PLB1, TNMD, CBX7, TSPAN1, LIPC, PKHD1

Column: Table_3.xlsx-Sheet1-Symbol; Table_3.xlsx-Sheet7-Symbol; Table_3.xlsx-Sheet4-Symbol; Table_3.xlsx-Sheet5-Symbol
Genes (743): CHODL, RAPGEFL1, CDHR3, PCDH7, SPON2, ILDR2, SLCO3A1, ST8SIA2, GRPR, SP5, ELOVL2, PLTP, VPS8, PPP1R15A, OTOG, CHST1, ANXA11, ANKRD34C, CDS1, MYMK, STC1, TVP23A, PCDHAC2, ADD2, TTN, KCNQ2, DOK6, FNDC5, DMRTB1, SMOC2, SIX6, C13orf42, FST, ANAPC11, LPAR3, GBP1, SERPINA3, IGSF5, DBX2, TMEM182, C1QTNF4, SLC35F1, SERPINB10, NDNF, SCIN, ZP3, NTF3, SMIM44, A2M, RAP1GAP, FBN3, PLIN1, ARSD, HOXC8, RANBP2, DLX2, IL6, FOXG1, TLR7, NKX3-2, ITGB7, DPYSL4, ZFPM2, LRRN4, MAP1B, ABHD8, ASIC5, ASCL1, NPY, LILRB3, OCA2, BNC2, RIPPLY3, CDC42EP4, LRP8, ZPBP2, EHF, PCDHA2, GPR39, SEMA3B, CCDC141, OPA3, TBX18, SOX2, GALNT17, TAFA2, SLC26A3, BTN3A1, CHRM5, KCNK18, FEV, SEC14L2, MYCT1, LILRA6, SNCA, EMB, SLN, LRRC71, TMEM200C, NCAM2, ANGPTL4, AMER2, FMOD, ANKRD9, SLC9B2, SHISA3, SMPD3, TCF24, FAT2, EIF5B, ROBO2, S100A14, HOXD3, TNMD, RBBP8NL, GCGR, GPM6A, HEPACAM, DUOX2, WNT16, MYOM3, SLC35F2, MMP10, NFASC, SLCO1A2, GCNT3, FGA, DSCC1, ACKR4, TMX1, S100A12, RFX6, KRT80, TMEM59L, SLC2A11, MALL, MROH7, KCNAB1, NRG4, GFRA2, SWI5, ACP5, HOXD8, MKX, POU1F1, OR14L1, TGFBR2, BRAT1, MMRN2, SKOR1, F5, SSB, BRINP2, ARID1A, CHST2, CBX7, VIPR2, OSBPL8, SYT2, TSHZ3, GGT7, GJB1, HDDC3, FAM237A, CFAP43, RAB30, COL6A6, RIMS2, LBH, FGF18, SFTPC, GPR37L1, FHAD1, NDUFB11, LZTS3, TNIP3, AGPS, CDKN2B, PLEKHG5, CACNA2D3, SOD3, ZNF469, NOXA1, NKX2-2, SYT13, BBS10, ASIC4, HFM1, ATP10B, KIF12, SUSD2, HABP2, SELP, PDGFRA, NEXMIF, RYR2, SLC10A4, TMEM74B, TTC16, EGFLAM, GABRG1, IFNK, SYT12, SULT6B1, GAD1, RIMS4, GABRA3, SLC4A5, CSRNP3, TFPI2, WFIKKN1, SLC9A2, ARTN, MAN2C1, NDRG4, PGA3, EN2, FGF19, MYOM1, ENPP3, FGL1, SLC30A2, PCDHGB5, OSR1, NPAS2, CHRNA7, HELT, CLSTN2, MATN3, LMO2, PTPRD, RASGRF1, TGM3, LHX2, SOX14, PKIB, TEDC2, DACH2, MRC1, CPLX2, MEAK7, ARSI, PIF1, MYOCD, DUSP15, ADAMTS9, ACR, PLLP, ANGPT1, POU4F2, CARNS1, REDIC1, MSMB, EDA2R, THSD7A, IKZF3, MMP23B, ONECUT3, CYB5R5, AGBL5, PDE6H, CYTL1, KCNG2, UMOD, GALR2, SFRP4, TMEM271, HOXB13, FOXF2, ACAN, IQCM, METTL27, PROK2, XPNPEP2, MTUS2, SNTB1, PLXDC1, SYT6, CDH20, CLDN19, FAAH, PARP8, FGF1, EEF1A2, CHST9, PLCG1, CNGA1, ANGPT2, COL17A1, TOX2, MEGF11, CR1, LBX1, CRABP2, CEP55, DNAH12, TAFA3, GJB5, GBX2, RHO, FOXN4, ITGB6, PDE1A, YJU2B, PDE6B, ITGBL1, WNT7B, C20orf96, STK32A, SYT5, TMEFF1, RPL17, CACNA1E, COL28A1, NXNL1, ZNF707, LHX6, STKLD1, PODXL, PCDHB15, MEGF9, IGFBP2, ZNF750, BATF, CFAP47, ARHGAP28, TUBA1B, TNFAIP6, CDH23, ANXA4, RASGEF1A, VPS37D, DLGAP1, STK32C, ADGRG4, ALPK3, MMP13, SLC67A1, C1S, LRRC74B, BRAP, GJD2, CA4, HOXC12, FBLN1, BRINP3, HS3ST3B1, CGNL1, EXOC3L2, PDE1B, FLRT2, NRN1L, CFAP70, BICD1, BARHL1, DMRT1, COTL1, CACNB4, CRMP1, RGS4, NR1H4, ACKR5, GFAP, DNAAF6, ALK, VSIG4, ENKD1, DLEC1, ADAM22, KCNJ3, FAM181B, TRIM29, ADAMTSL3, COLEC12, COL13A1, ADORA2B, SPAG16, IRF4, SPON1, KCNJ5, HGFAC, SCG3, PCDHGA2, PLAAT1, TOM1L1, TTR, CHRDL2, CASZ1, CHL1, AXDND1, TMEM132C, ADCYAP1R1, MBP, CACNA1S, LRRC61, GPR158, TSPAN15, FAM222A, SHISA8, ASIC2, PCDHB8, MEFV, PKHD1, GLRX, CYB561, ERVV-2, DOCK3, TNR, ENTPD2, ERBB3, KCNJ2, GRIK1, GAS1, CLRN2, DRP2, PLP1, ADCY3, FBXO47, DEFB4A, KIRREL3, LEPR, PIPOX, NGB, NOS1, NKX2-3, CNTNAP2, C11orf87, CCDC180, PLB1, KCNA10, PRLHR, SLC30A8, UBALD1, H4C15, CELSR2, INAFM2, MANBAL, HS3ST3A1, SELENOP, ACTC1, IL7R, CLCN2, DRD4, CXCL14, B3GAT1, HHLA1, CASP9, KIZ, RAB37, EPYC, GALNT5, PCDH9, LYAR, CASQ2, SPINK7, ACSM5, ARHGEF17, MAFB, RLN3, ISM1, HSD11B2, GNG4, ZPBP, SLC25A34, LIMS1, GSTA2, CCKAR, DLX3, BMP5, GPNMB, SLC35F4, OTX2, MAPK10, GJB2, RHBDL1, FNDC4, IFI27L2, SDK2, POU2AF1, HNF1B, SLC16A12, FHL5, CDH8, UPP1, CCDC148, SHH, ESYT3, CIP2A, TMEM108, KCNA4, SPAG4, MPP2, STOM, AOAH, EVPL, WDR27, SLC5A1, ADGRD1, GRM2, B3GALT5, ANK2, VSX1, APOA4, WNT2B, KIF26B, AQP1, FYB2, CRACDL, GABRA1, ADAMTS19, BPIFB3, CDON, PEX11B, BDKRB2, TLCD4, CKB, GRIA3, RELT, NRCAM, SIRPA, KCTD17, FIS1, COLQ, EDIL3, MPO, EPB41L4B, TRAPPC3L, LEF1, ADGRB2, SIX3, HNMT, CPM, SP6, OTOP2, CCR7, SPACA1, GPR22, SLC37A1, SLC1A1, STAP1, HNF4A, LOXHD1, SLC26A7, RAB26, PTX3, NMS, NRBF2, FAM180A, KCNC4, CACNG2, HPD, A2ML1, ANKRD33B, VEGFD, CHRNA1, ITPRID1, DACT2, SETMAR, CDH6, DNAH1, TMPRSS7, ENPEP, F13A1, MATN4, CTNND2, NEDD4L, RAX, RBPJL, UXT, BEGAIN, ANKRD39, PSMB6, GPR63, GSTO2, POLA2, SPINK9, TTC32, PPP1R1C, TTC36, CP, CCL3, CORIN, TUBA1C, PLIN4, SPATA4, VWA2, PPRC1, CKMT1B, OR14A16, TSPAN8, FOXL3, OLFM3, USP8, NDP, PI16, KHK, HOXA13, NRXN3, FAM168A, PCBP3, MYCBP, LIN52, NPPA, AP5S1, CYP1A1, GATA3, LINS1, MLPH, LRRN2, F2RL2, DSCAML1, RSPO1, TGM6, OTOF, TRPC3, TINAG, SNAPC5, RHOBTB1, ASMT, SLC38A3, CFAP74, RASD1, EYS, PRL, CNDP1, LRRC17, GCFC2, FLRT3, CYP26C1, PLBD1, NLRC3, PAX6, ATP13A5, PANX1, FBXO22, CERS3, APOF, CNTFR, PAX7, TFDP2, RERGL, OR14C36, ABCC9, AVPR1A, IQCH, ELL2, FAM110D, SNAI2, LSM6, WNT8A, SVOP, FZD10, ALDH8A1, ASPH, VAX1, BRD3OS, FYB1, FSHB, TNFSF13B, TBX1, PLOD2, IL21R, OR52K2, HAPLN1, RXRG, PTPRR, NPHP4, LILRB1, PALM, OPTC, SYP, SPHKAP, SUN2, TIMM13, BARHL2, CXCL12, LPCAT1, DYNC1I1, MSTN, NPHS2, BHLHE40, ZBBX, MPZ, MMP9, SPTLC3, SYT15, TPD52L1, FGFBP2, PLCH2, OR14J1, PTGFR, NEUROG1, IRX6, UNC79, MR1, RGS16, PNP, ARL2BP, CHST11, TIPE3, PTTG2, SMTNL2, CLDN2, SLC12A5, AMN, SLC26A6, MMP11, ABCC2, XDH, SRL, FMC1, CNTN2, GAL3ST2, SEZ6L, PTGDS, HTR1A, COL26A1, LAMB3, POSTN, CCNG1, CCDC3, BHLHA15, NRP2, SMLR1, NGEF, CASR, LIPC, LHX5, PCYT1B, CACNB3, SLC12A1, SPO11, RIMS1, IL1R1, SLC13A3, ARHGAP39, ADCK2, CFC1, CSTA, DHH, PIGR, COMP, KHDRBS2

Column: Table_3.xlsx-Sheet6-Symbol
Genes (111): BARHL2, ARSD, PAX7, IKZF3, AOAH, NKX3-2, ALDH8A1, RLN3, AP5S1, GABRA1, PCDHB15, HS3ST3A1, MYOM1, ADGRG4, MANBAL, OTX2, SLC37A1, LILRA6, RSPO1, NDUFB11, LHX2, LEPR, EMB, PTGFR, ZP3, S100A12, SNAI2, ADCK2, NCAM2, TPD52L1, ONECUT3, EPB41L4B, SFRP4, FAM180A, CXCL14, HNMT, CDH6, PLEKHG5, NMS, FMOD, TTR, IRX6, UBALD1, RFX6, DBX2, ARHGAP28, MSTN, RIPPLY3, OLFM3, SPON2, CHST11, PARP8, TTC32, GPR63, TTN, FAM168A, VSX1, TSPAN15, MEAK7, BHLHA15, PLBD1, FBXO47, ERBB3, SPATA4, ACKR5, SOX14, FAM181B, NRBF2, LBX1, GSTA2, CNGA1, TOX2, TUBA1C, EPYC, TIMM13, LEF1, GALR2, PEX11B, STKLD1, LZTS3, OSBPL8, CYP26C1, RASGEF1A, NKX2-2, BRAT1, SULT6B1, HHLA1, GALNT5, CNDP1, GATA3, TBX18, EIF5B, SMOC2, PLLP, TNFSF13B, HS3ST3B1, SWI5, S100A14, FAM237A, SLC12A1, MMP9, FYB1, ARL2BP, IL21R, FOXG1, COLEC12, BHLHE40, BDKRB2, RASGRF1, TCF24, IL7R

Column: Table_3.xlsx-Sheet2-Symbol; Table_3.xlsx-Sheet3-Symbol
Genes (118): CORIN, SERPINB10, TGM6, DRP2, POU1F1, POU4F2, KIZ, FAM222A, SLC35F4, TGM3, PTTG2, BEGAIN, ADGRG4, PLTP, FGL1, PAX6, RGS16, MMP11, OSR1, GCFC2, CSTA, TNFAIP6, TSPAN15, SLC16A12, TEDC2, CASR, AGBL5, REDIC1, COLEC12, SPHKAP, KCNK18, HGFAC, DYNC1I1, KHDRBS2, DOCK3, WNT8A, KCTD17, TFDP2, CHODL, SMIM44, PPP1R1C, TMEFF1, LSM6, TMEM108, OR14A16, SIRPA, PCDHB15, IRX6, GAS1, BNC2, DSCAML1, SLC35F2, NKX3-2, TCF24, NOS1, ELL2, LOXHD1, USP8, EMB, STK32A, RIMS2, TBX1, CASQ2, EN2, VIPR2, TINAG, PKHD1, LPAR3, ACR, AMER2, TOX2, CDON, ISM1, LZTS3, OTOF, RAB26, PLEKHG5, MSMB, PRLHR, SRL, RASGRF1, NPHP4, MR1, PPP1R15A, ACP5, COL26A1, OR14C36, CDC42EP4, NRCAM, NEUROG1, DOK6, PCDHA2, GPR63, TNIP3, MPO, EPYC, PLB1, CRABP2, GSTO2, B3GALT5, CHRNA7, GRIK1, MROH7, CR1, ADAMTS9, SLC13A3, SUSD2, CACNA1S, CKMT1B, NRP2, FGF1, TMEM271, SPAG4, APOF, AP5S1, MSTN, COL17A1, ACKR4

Column: Table_4.xlsx-Sheet1-Symbol; Table_4.xlsx-Sheet3-Symbol
Genes (2093): SKAP1, TMEM182, JAKMIP1, LY75, SLC25A48, KLHL34, CARD9, GBP1, HIVEP1, SLC13A5, LDB3, KRT75, FGF2, STAB1, SIRT5, ADAM32, ABCG4, DYNLT2, FLNC, TUBA4A, ASPA, IGDCC4, NRN1, BPTF, PPP1R9A, BMP5, XCL1, HHATL, TDRD5, BEND4, MEF2D, C21orf58, ASS1, CIMAP3, TOP2A, STX11, FMN1, SRL, NXNL1, TCF7, TK1, PPL, AFG2B, KCNG1, NGF, GATA3, CTDNEP1, IL18R1, C3AR1, HCK, RNF123, CEACAM20, MUC5B, MARCO, GLI1, AKAP7, LRRTM1, CNKSR2, ADH1C, DMTN, PDZRN4, PIK3R1, GRM4, ASPHD2, EVI2B, ALK, STMN2, SLC11A1, IL12A, TNFAIP2, RNF157, TCERG1L, NEFM, CLDN2, SLC8A3, FNBP1, LRRC34, MAFB, CHGA, RARB, TRIM25, MMRN2, CCDC146, MCM3, MELTF, HIVEP3, GPR37L1, ANXA1, TXNIP, SRPX, P4HA3, PROK2, SLC26A2, IL15, GCHFR, TPPP3, PODXL, GJB1, SMC1B, SHISA4, HSPA12A, WNK2, ANAPC11, RPS6KA5, CCDC180, TAL2, CAVIN2, ADAMTS12, RPL17, PDE4B, ASAP1, KCNMA1, ADD3, RBP3, DKK1, ASB2, CCNA1, TENT5A, PDE6B, CDCP2, ATP2A3, NICOL1, PALMD, MYO1H, FSTL3, SGIP1, C10orf90, COMP, BFSP1, COL21A1, TBX1, FAM149A, EPHA6, POSTN, NRXN3, TINAG, CD83, MYT1, ROCK1, PAPSS2, STYXL2, ENPP3, CHAT, SKOR1, PPDPF, MMP10, CD7, RGS22, HSPB1, FAM13C, AGPS, RGS5, GPR174, USH1C, DRD1, CBX7, FGF8, GPR153, CFAP263, ACAN, BAD, FREM1, TDRD12, TMEM132B, SYT4, VIPR2, SOX18, MALL, CSF1R, CCDC60, GLIS1, EXOC3L2, STEAP4, MYORG, NSUN7, FGF11, ABCA13, CCDC3, FUT9, ADGRB3, E2F1, PDLIM3, CSF3R, ANXA8, TBX18, PID1, PAK5, PLLP, ADAMTS15, SNTG1, FUT7, IL1RAPL2, RNF122, ARHGAP28, VWF, KCNA3, EBF3, PKDCC, PCSK4, C14orf132, UGT8, LNX1, DUOX2, MEGF6, PIEZO2, CEP97, PYROXD1, ARHGAP30, BACH1, S100A6, CAB39L, FBLN2, RYR2, WEE1, TRABD2B, MLLT6, COL6A3, NKX2-5, NSG2, PLD1, SH2D4A, ADAM20, MAF, PTGER2, PLCD1, ERVW-1, HTR1E, CNKSR1, SLC30A8, GRID2IP, MSC, SYNM, MEGF10, CTSK, SCT, CD28, NPL, C5orf47, TMEM268, FNDC7, FCER1G, CNKSR3, SH3TC1, SLC16A12, DNAH5, STAC, TRPM6, TRAF3IP3, NEUROD4, CHL1, NTM, RGS6, TC2N, SCN8A, PGR, TGM4, WDR72, CRISPLD1, SAP30L, DNAAF8, RGS16, NMU, TMSB4X, BCL2L11, ARHGEF4, SUSD5, LRP1, BRD2, TDRD15, EBF1, MGP, CD248, ISL2, SSC5D, TRIM27, SLC39A12, EEF1A2, LRRC3B, TMEM255B, TEX14, CDH2, TIMP2, TNFSF15, TOX, MGAT4C, CD180, DLL4, HOXB5, NDNF, NCF2, KRT40, SYTL3, TFAP2B, VIL1, RAB11FIP2, DPH7, TMC7, SDR42E2, KL, PCDHA2, HTR2A, PRDM1, CD300LG, CAPN3, ALOX5AP, FST, MYH11, FRZB, INPP5D, NCF4, SOX2, VAV1, ARHGAP31, MYBPHL, CACNG4, ROR1, MRC1, TRPC4, AEBP1, ACSL5, HGFAC, LOXHD1, GJA3, CRLF1, IRX5, CA4, CCDC39, PTGER4, BBOX1, SCN5A, MRPS21, MAP4K2, TRPV2, BDKRB1, TAFA2, P2RY4, FAT4, XDH, CBFA2T2, HYDIN, LY96, TLR4, ZBBX, CLEC3A, ST3GAL4, MCM10, GIMAP1-GIMAP5, NUGGC, IQCM, ANK2, SSTR1, PHACTR3, SCAND1, GLDC, C6orf58, KIAA1549L, SERPINA3, BDNF, CFAP74, PLCG2, CLEC2B, BCL6, NPY1R, LY86, PARVG, VGLL3, MASP1, RASGRF2, ITGAD, SELENOF, ANXA13, EPHA7, CFAP96, SLK, JCAD, DNAI7, MYO1E, SYT7, FADS6, GATA2, DNTT, SLC16A8, VNN1, MYO3B, RAMP2, IL33R, TEKT1, DNASE2B, STX19, DLX3, SENP1, LILRA6, DENND1B, ACTN1, ARSI, CCSER1, GPR149, CXCL8, ZAN, ZNF703, NKX6-3, HOPX, CFH, FRMPD4, HAND2, ACP5, GSG1, AKAP12, MMP11, GRID2, KIF26A, APOH, GPRC5C, CLTRN, THSD7A, DACH2, ORC2, CHRD, FHL2, AGMO, KCNK13, PRDM6, IKBKE, STAG3, EYA1, ZNF395, ZNF804A, TRB, EDN1, RBPJL, TNNI3K, CEND1, DHH, FABP4, LIPA, PLA2G3, SELENBP1, TRPS1, OGFRL1, MUC4, MLNR, ANGPTL2, PSTPIP2, RBP5, HOXA13, H4C15, CACNG3, DOC2B, PPARGC1A, GPX7, BAAT, MDGA1, CACNA1B, CAV2, FOXL1, GPM6A, SMOC2, SORBS1, NTS, PRUNE2, NLRC5, TNNT3, RASSF9, ADGRV1, PREPL, C1QL2, LPAR6, SLC43A2, MR1, TBX21, USH2A, PLEKHO1, MSMB, TTR, C1QTNF3, GBP2, SALL1, IQGAP3, ALPK1, SLC46A3, FEZF2, KCNIP2, CERS6, USP8, ECEL1, DCLK3, LILRB4, LCA5, RAC2, FBP2, BCL11B, SLC9A9, LRRC15, MYRFL, MMP1, UTS2B, MGAM, CLIC3, ACTC1, DLX2, RYR3, LCAT, ADAMTS20, CMIP, TGFB1, SLC29A4, CAMK1D, CSF2RB, TMPRSS7, HYLS1, GULP1, ADD2, ANO4, FAM117B, PLA2G4E, PDK4, TIMD4, RHO, NEXN, HBA1, JPH2, TRPM5, FES, CYP3A4, THBS2, LMOD3, EP400, NEU2, TPO, ANOS1, SDC3, MATN3, SPTBN1, HACD4, NPHS2, CPEB2, FHL3, KLHL14, PPIL1, DNAH8, PNLDC1, POU2F3, GPR183, RSPO1, IRAG2, DCN, SLC35F2, RASL12, DNAH9, MADCAM1, DBX2, HOXB8, WSCD2, BPI, IFI27L2, TMEM154, CXCL14, GATA5, ABLIM3, LGALS3, SCN3A, RIMS1, HAVCR1, NELL2, MEIS2, ZCCHC24, CRHBP, GAL, KIAA1671, MYRF, KCNH2, PPP1R12A, UNC5D, DPYS, BCO2, CDH18, BCAN, SLC16A7, MAPK12, DYNLL1, STEAP3, LHX5, AQP9, ANKRD39, P2RY10, CCR5, SIM1, LILRB3, TNFRSF6B, COTL1, KCNN3, SYPL1, GPRC5B, CD74, OTOGL, GRAP2, MMP16, CHST4, ADIPOQ, HHLA1, RHOJ, EML6, ROR2, CAPG, TTC6, SUSD4, NR1H4, MAOA, CCL3L1, EGR2, DMBT1, CHODL, SCRIB, ALCAM, C8orf48, MCOLN3, PRRX2, PRLHR, TBX6, HELT, ZHX2, ASCL2, HOXB3, GP9, CHAD, LOXL2, GTF2E1, CD200, PLSCR1, C16orf96, GIP, FGG, ZBTB47, TTBK1, OSR1, ERICH5, MOCOS, RGS7BP, MATK, POLQ, FHL1, RPH3A, JUN, KAT2B, TACR3, ZSWIM5, CLSTN3, KMT2E, NKX1-1, CACNA1E, SERPINB5, CX3CL1, MGST3, BAZ1A, ABCA9, TLE2, RGS18, POU4F3, GPC5, KCNG2, MAMDC2, OPRK1, TAGLN, ABI3BP, TAT, NTRK3, KNDC1, PRKCH, HPCA, ADAM8, GJB5, STAB2, MYL3, IGSF6, CNTN4, LRRTM4, EXOC6, ZEB1, NINJ1, LRRC8A, TAPBP, IL4I1, PDE1A, COMTD1, GABRP, LAT2, TACR1, ROBO4, TINAGL1, IL1R2, CDH6, RHOQ, GPR34, PLEK2, VSX2, MAP3K15, HOXC9, SLC2A11, PCK1, LBH, CXCR4, NFKBIE, GLI2, A2M, ADRB2, PCDH11X, FGF12, LY6E, CACNA2D3, WIF1, RASSF2, CEP57L1, CACNA2D2, GRIA1, NYAP2, ARL2BP, FOS, PYROXD2, PKD2L1, LPP, SLC24A3, SYT10, CDHR1, OTOS, CCDC102B, PLA2G4B, DGKG, RLBP1, ATF3, LRFN2, ANPEP, NUDT13, EPSTI1, PLA2R1, SLC26A9, REN, GABRE, NFATC3, SH3D19, MN1, CTNND2, PCDHB4, ALG13, SELP, TAGAP, F8, MEOX2, MAB21L4, IFIT5, LCP1, HOXA5, CHRM4, BCAS1, CES1, PALM2AKAP2, SFN, CNTNAP5, SLITRK6, HLA-DRB1, GIMAP7, UTS2R, TTC32, TSHR, ANKRD34B, WDR86, EGR4, GLI3, MICAL1, PLIN3, SERPINB1, CAMK1G, GSDMA, PMEL, GPER1, ITGB1BP2, C3orf52, KCNJ8, DRAM1, PCOLCE2, LINGO2, DUSP22, ACTA1, EDNRA, TUT4, HSD11B1, F5, CRTAM, ADAD1, SIGIRR, IFIH1, SPTBN2, AK5, GALR3, CREG1, POU4F2, ANKRD29, FAS, KCNQ5, IMPA2, DLGAP2, ITGB3, POU6F1, IFI30, RASAL1, HEBP2, RFX6, TMEM40, SPOCK1, FGF18, CA13, FSTL5, ANXA4, ARID5B, GKN2, CIMIP5, BRINP3, ADAMTS1, CD14, MYH7B, EPHA4, ELFN1, TNS1, KCNH4, PEA15, ADGRB1, DPEP1, SPTLC3, SH3BP2, HSD17B2, LPXN, ABI3, CSPG5, CSTA, TMEM271, EHF, FGF4, TOGARAM2, STMN3, POGLUT3, RAB40B, MYLK, CHRNA3, NMUR1, C6, RAB30, GZMA, CD79B, SLC2A9, PAPLN, VSNL1, CALHM2, LILRA4, CD244, CDKN1B, SNCG, GRIN3B, AMPD1, CABP7, CCDC9B, ARHGAP10, KRT80, CD99, CCR2, ENTPD8, LTK, LRRC4C, CELF2, DUSP8, CTLA4, P2RY8, BARHL2, TRPM8, CALHM5, CFAP210, SLC39A7, HTR1B, PLPP7, MX1, NKX6-2, CHRNA7, PLCB4, WNT11, KCNJ3, GPR35, CRHR2, CD40LG, ARSJ, TARP, GPR171, ATP10D, CAPS2, SULT1C3, IL2RG, SPTBN5, GRP, SULT2B1, SP5, NEB, C2CD4C, KIF6, MPO, ADAMTS5, REDIC1, HOXC6, BANK1, MYH2, CEP126, FAM180A, STARD13, TGFBR2, SHOC1, C1S, CILP, OTOA, SERPIND1, GALNT6, CALHM6, CGNL1, GNG13, TGFBI, C10orf71, RTN4RL2, JAKMIP3, EHHADH, PSTPIP1, SLC6A15, PLAAT1, VCAM1, C4orf54, SUSD3, SLITRK4, RGCC, CCL26, THSD7B, IL12B, GNS, NPR3, CD44, TM4SF19, EEA1, NLRP1, NRXN1, GLT1D1, EPS8L2, ADAMTSL3, IGFN1, MMRN1, ACTG2, CIB3, MFNG, RSPH10B, TFEC, GCM2, ACKR3, OTOG, APOA1, SYBU, DOK2, DSCAML1, CLDN11, HIGD2A, CD1B, DOCK8, GADD45B, XIRP1, DACH1, CYTH4, SOST, LCK, DHX58, TRHDE, SYNDIG1, AGT, LIX1, AFAP1, TBKBP1, SH2D1A, C7, BDKRB2, C1QA, C5orf58, SIGLEC1, AMN, FABP5, FCRL4, JAKMIP2, PLEKHH2, CPED1, RAB36, C8B, PDE3B, ACKR5, UPK1B, RECQL4, MID1, PARP12, CAP2, EGR1, PTPRC, RGS20, KCNQ4, VWDE, PKHD1, ALDH1A3, INHBB, CHGB, CKS2, TFAP2C, AHR, ZNF521, ZC3H12C, KCNK3, RSPO2, IRF2, MGST2, SLC5A6, TNIP3, TBX5, STXBP4, IRX4, GDA, NEUROG1, SELENOP, SYNC, GDF5, STC2, ZNF385C, PPP1R14D, GDPD2, INKA2, CAV1, FRMPD2, COL8A1, SOX14, FNDC1, GRB14, CLCA1, P2RY6, RGS19, CD5, PHEX, CRIP1, CYSLTR2, DYNC1LI2, HPGDS, MAP3K8, ANKRD31, GPR68, DISP1, TGM6, KCNMB1, LRRK1, SPATA1, SYNE3, DRC11, SV2B, HLA-DRA, SLC26A4, ALDH1A1, ODF2L, SLC35F3, SLC7A14, NPW, ARHGAP6, ARHGAP15, PLD5, VSTM5, BLK, AK7, PLCB2, CELF6, LMBR1L, GPAT3, SLITRK1, FLRT2, DLC1, VIP, NFATC2, SIRPA, ANXA2, ZHX3, CDCA8, KLF6, TLR5, BOLL, ARHGAP20, H1-3, BRSK1, GDF10, OTX2, SLC8A1, PKD2L2, NLGN1, EHD2, RARRES1, NT5C1A, CFAP92, BMPER, ATP6AP1, IYD, PLPP3, AQP1, TNFSF11, IL12RB2, HGH1, NADK, ADAMTS19, TNN, NPPA, LRRC73, NR4A2, TMEM117, RUNX2, COXFA4L3, BAIAP2L2, SCN4B, PDLIM5, ERBB3, SALL3, H2AX, IRF5, KPNA7, TOPAZ1, THRB, RORB, HSPB7, UGT2A1, MYB, FMN2, RUNX1T1, ARHGAP17, LACTBL1, MRPL49, UPK3A, EFEMP1, KRT16, PRKAR2B, CAPN13, SERPINB10, POF1B, HTR1A, IL2RB, ADRA1B, TMEM14C, ZFP36L1, KAT6B, SOX8, TUBA1B, CORIN, ANGPTL5, HTR6, HEPACAM, SORCS3, ALPL, GPR88, IGSF9B, PTPN7, SLC5A8, HOXA11, DIRAS1, INCENP, PTAFR, CREB5, GNB5, SLCO4A1, BICD1, FCGBP, ZEB2, PGM5, FADS1, KLF15, OR14A16, DMRT2, USB1, CFC1, MED1, MAST3, ACVR2B, MYO1F, ASPN, RHAG, KBTBD13, A2ML1, AP1S3, SLC4A4, LUZP2, LRRFIP1, IRAK4, PROKR1, S100A16, RASGRF1, LRRTM3, N4BP2L1, THY1, AHNAK2, NPR2, GRIK3, SLCO2B1, SASH3, ENTPD3, SH2D1B, POLA2, TAP2, RTN4R, KRT7, SOCS3, TRPC5, DES, NMRK2, BLVRA, AKAP6, GALNT3, CPB1, CDH7, SLC6A17, SYNGR3, GFRA4, TWIST1, ZNF503, CIITA, SPI1, KCNH8, NINJ2, SACK1F, ELAVL4, ITGA8, CRACD, MTCL3, TRPC6, ABCB11, LTC4S, PLCXD3, SLC13A1, HIPK2, SNTN, SLC22A3, CNTN1, SYT6, C1R, WNT9A, MAP2, EDAR, MYO7A, TPPP, FHIP2B, GLT8D2, IL16, STK32A, CSGALNACT1, HAS3, MASP2, FAIM2, BATF3, NFIA, SST, VIM, LRP1B, DISC1, ZP4, CAPN2, FBN2, CALML4, P2RY13, MECOM, FLRT3, RAB17, NTSR1, VSIG4, KCNH6, PLEKHH1, PTGS2, TSPAN1, ZDHHC2, IKZF3, GFAP, COL28A1, MB, LCP2, RANBP3L, EYA4, DRC9, CHN2, TFPI2, FBN3, BEST1, RGS1, HOXB7, DUSP7, P2RX1, TAF4, CTU1, TMEFF2, SCN11A, KRT17, GTF2A1L, KCNA10, CR1, TTLL9, ENPP2, NEFH, LECT2, CFAP90, PLEKHA5, SOX7, PLD4, SCN9A, IGF2BP3, CERKL, MILR1, SBSPON, HTRA1, PTPRZ1, MEP1A, RSAD2, GRIN2A, ARPP21, TCF7L2, IL4, CRNN, MYCT1, EVI2A, S100A11, KCNE3, GRHL3, CNTFR, RASEF, SYNPO2, SLC34A2, TMEM140, MYO9A, DGUOK, TF, PTCH2, NRROS, ANXA11, ZNF385D, KIF21B, GPR65, PPP1R1C, ABCB1, IL1R1, RGS10, ENO2, NFATC1, CARD11, PTPN22, SELE, CBLN2, STAT6, ADGRL4, FGFRL1, TGM2, CAVIN1, GABRA2, RSPO3, ZAR1, CNTNAP2, LRIT2, HAPLN2, XAF1, APBB1IP, EHD4, CA10, GNAL, LDB2, LMO3, ADORA1, PDIA2, EN2, FBXL22, VSIR, GC, RGS14, ERC2, ENPP6, PLEKHS1, NR1D1, NRCAM, NKX2-3, TBR1, IFITM10, PHF2, NOTO, PAPPA, PAX3, COL13A1, SEZ6L, PDE1B, IGF2BP1, CHRDL2, MUSTN1, OPRM1, PLSCR5, AGPAT1, CYP26C1, CPZ, GSTA3, ERVV-2, FSCN1, GPR22, TMEM37, RNF150, PABPC1L, EDA2R, RRH, BEAN1, FGF1, HOXB6, IL21R, PEAR1, F2RL3, SLC38A1, TECTA, PSAP, PCDH10, ADAM33, EXOC3L4, PLXDC1, DCSTAMP, DPT, ADAMTSL5, SYNDIG1L, HOXC13, UCN3, CD109, MEF2C, GFRA1, CACNA1S, PCDHGA5, SLC24A4, EPOP, PLAC8, CHRNA6, ELMO3, GNLY, CD80, GRM1, ASPNAT, MACC1, MALRD1, LRRIQ1, CHRNA1, C1orf116, LIMS1, ADAM12, GPR83, STARD9, PLP1, PTPN5, C1orf53, TMT1A, CD247, C1QTNF8, SORCS2, GPR137B, SLC1A2, BCL2L14, SLC30A2, TCF7L1, LIMCH1, SEMA6C, TH, ANKRD12, F7, HMGA2, GEMIN7, LHX9, ANGPT1, SLC43A3, TNFRSF10B, SLC60A1, ASTN2, ZC2HC1A, GCNT7, HEPHL1, SDK1, FAM114A1, MYO3A, FGF7, POPDC1, FNIP1, SAMSN1, LYG2, PRSS35, ROBO2, UBE2C, FHIP1A, MCHR2, PPP2R2C, SLC6A6, CKS1B, CENPO, P2RX2, UNC13C, SPP1, SLC9A2, TASL, SNX18, DLEC1, FOSB, ADCY7, HRH3, SLC4A11, CADM3, LYPD1, POFUT3, NT5E, VWCE, NTN4, PECAM1, CRISPLD2, GALR1, GPR139, GDF9, PDE10A, CCDC88C, BRD3, NPY5R, PCDH15, LINGO3, SYT13, QRFPR, ARHGAP45, TRAT1, TIPARP, PTGER3, LAMA3, CEL, IRF1, PPP2R2B, NFXL1, NOXO1, HOXA3, PCARE, NECAB1, FN1, VTN, ZIC3, ZFHX4, CNN1, HTR2B, RICTOR, RNF17, SH2D4B, CCDC80, ZNRF2, PLPPR4, ZMAT4, SOD3, HRH2, TIPE3, JAG1, HPSE2, KCNQ3, ETV4, CACNA2D1, TCEA3, ARPC1B, AKR1B10, GREB1, RUNX3, ITGB2, TMEM52B, GPR15, MYO7B, PDE1C, S100A12, TTLL7, SPO11, VRTN, CARD10, KCNK1, LMO7, BNC1, EGF, PIK3R6, SOX5, KCTD15, SATB2, THSD4, RHBG, KCNIP1, NFIL3, PCYT1B, ITGA2B, CYTIP, ZPBP, SOX9, HOXA2, MEX3D, DGKB, NMUR2, IL1RAPL1, KIRREL3, GMIP, KCNB1, NFASC, PCDHGA2, ESYT3, TTBK2, PRC1, ZGRF1, ANKRD1, UBXN11, SNX22, SLC4A10, HOXA1, MLANA, CMYA5, GABRA1, RBMS1, KCNF1, ADCY8, LHX6, FGF10, LARP1B, LHX8, LMX1B, PAK6, TLX1, FGF13, SLC30A10, SAMD9L, ADAMTSL2, SLC6A4, EGR3, TENM3, COL16A1, ISLR2, EOMES, LCA5L, CEMIP2, S100A4, HAS2, PTPRT, TRPC7, ELF3, GPR42, PTPN21, FIGN, VSX1, ARHGAP27, NRARP, TLR7, IRX2, DCTD, FOXG1, CFAP58, IHH, F3, RHOG, KMO, SYT15, RHPN1, IL9R, ZC3H12D, HOXD9, IGSF1, GDF7, OCM2, GREM2, TUFT1, MEIKIN, EBF2, NIPAL4, CEBPA, CLEC17A, CD36, ASB12, CAMKK1, GPA33, IQCH, CNP, RAI14, ADGRG2, DAB1, HHIP, GPR20, GABRA4, SUV39H1, IL2RA, DDX43, PI16, CYP2J2, LILRB1, GOLIM4, RBFOX3, KIF26B, BCL2A1, SHISAL1, LIN28B, GAP43, PHYHIP, PTH2R, ADAP2, CCDC78, FAM107A, GPR12, KCNG4, ATP8B1, JPH3, PI15, PTX3, CDH22, SH3PXD2A, VILL, PLEK, SOX10, STS, DPYSL3, MT-ND3, COL17A1, SULT6B1, IL17REL, MMP13, ESRRB, FNIP2, RASL10B, MYL2, NEUROD1, MTURN, SOX6, RELN, TMEM62, AFF3, OLFML1, P2RY14, AGTR1, SLC16A9, MITF, F2RL1, MTNR1A, LAMB3, VEGFD, CYBB, CCL1, LAPTM5, S100A1, PRRG1, RAP1A, PAMR1, SH2D6, INSYN2B, PENK, FHAD1, LUZP1, CDH10, SHISA3, TDRD9, MPZ, MCM2, TMPRSS13, SAA2, ZAR1L, MYH15, AKAP5, SACK1D, INPP5J, TREM2, SPDYE9, TP63, ERICH3, CLPP, KBTBD3, DCX, SLC19A3, BRINP1, OLFM1, MATN2, SLC38A4, KCNT2, TACC2, C1QC, CDC6, TBX4, CCDC125, NMNAT3, KIF27, GUCA1B, FOXF1, P2RX7, CD3E, MAD2L1, KLF5, KCNU1, ZHX1, HTR7, LRRC75A, ARRDC3, MMD2, PLB1, BCL2L15, ELOVL3, RAD51AP2, CAMK2A, ASCL1, MEIS1, HOXC8, LARP6, OSBPL5, HEMGN, SLC37A2, R3HDML, HOXC10, TNMD, SLC4A1, LZTS3, CDKN2B, ADGRL2, CNRIP1, PLTP, MAT2A, HELZ2, NLRC3, GRXCR2, LRRN3, FCHO2, PLEKHA2, CD8A, ALKAL2, COL6A6, SYCP2L, CITED2, ANGPTL1, CHRNB4, COL27A1, IKZF1, MARCHF3, FANCE, GNAZ, S100A14, TBPL2, SLC26A7, HPGD, FLI1, CDH19, ENTPD2, FZD9, PKP1, ADAMTS9, ITIH3, EFHC2, HS1BP3, MAK, BOC, ADAP1, COL24A1, KCTD8, VWA2, OPRL1, GABRA3, SCG5, FILIP1, HMOX1, FAP, WFDC2, MST1, TIFA, SOSTDC1, SARM1, PCSK5, TNFRSF18, MYO18B, CFAP221, CIMIP4, EIF4E1B, PROS1, NDUFC2, SLC16A3, SACK1B, KAZALD1, LIPC, ITPR2, EPC1, C13orf42, CSF2RA, SULF1, SLA, WWTR1, BTC, HS3ST2, SGMS2, EVA1C, ESR1, CCNY, BCHE, HS3ST6, CD48, AGBL1, PTK2B, SLC46A2, IFITM5, PTF1A, MYL1, KLHL6, LYVE1, SPATA22, MTCL1, RBBP8NL, ZAP70, LRRC52, LVRN, CNGB1, PCLO, OTX1, SMCO3, CPLANE2, CDH20, AK9, TNFSF8, PTGFRN, CCDC89, CLIC2, ST6GALNAC3, SNAI2, SYK, PLAT, CAMK2B, PRKN, CCNO, RAX, RUNX1, BCO1, TAOK1, FOXF2, MT-ND6, ADAMTS17, PMAIP1, HOXC12, FAM184B, SH3RF2, CYP26A1, BNC2, STK31, DPP6, PPP1R3A, CTSS, PRDM14, ADGRA1, FOLR1, SLC2A6, AQP5, JCHAIN, MFSD2B, ARHGEF7, MINAR1, RBM20, PLEKHA6, NACAD, EPB41L4A, SRD5A2, GLYATL3, F2RL2, RGS7, NHEJ1, STC1, DNAH1, MBNL2, GPNMB, PLA1A, GADD45G, INSC, AHNAK, NETO1, SLAMF1, SEMA3E, CTAGE1, SIX2, SEMA5B, FXYD6, COL2A1, MOB3C, NAALADL2, MC3R, PCDHB15, ZNF532, LBX1, CDH13, CYP1A1, RAB3C, PCDH9, RIMBP2, BIRC5, IL1RAP, PRLR, ALB, CACNA1C, SLC18A3, SYTL5, PLPP4, ZBTB32, SYNPO2L, ANO2, FSAF1, ADGRD1, RDH10, FRMD3, CMKLR2, VAV3, RND1, SLC26A1, COL9A1, TOMM6, APOC3, HSF5, DTL, TMPRSS15, MUC5AC, SP8, TMEM132E, MYO5C, COX18, AVPR1A, GPC3, STAT4, TNIP2, ELFN2, PLAU, COL15A1, NPAS2, TNC, MYL4, HS3ST1, TPH1, OSTN, GREM1, SLIT2, LMOD1, TMEM258, TIMM13, CCL4, OPTC, KRT73, MYOCD, ZFP36L2, FGL1, PTPN6, RORA, ATP6V0D2, DOCK2, HOXA10, GREB1L, TMC5, PCDHB8, GRPR, A4GALT, ALDH1L2, ZP3, GAS1, RASSF5, UMODL1, CASS4, ATRNL1, ITGB6, CTNNA3, GCG, TNFRSF25, SP4, MMP7, SLC26A3, PRR5L, RBFOX1, MAP3K3, C1QB, MYOF, HCLS1, KCND2, CIMAP1A, CD200R1, MRTFB, EYS, PTTG2, LAMA2, KLHL35, RNASE6, FAM163A, NEURL1, PLCD3, ARHGAP25, FKBP2, CALCA, CDH4, BIN2, UBASH3A, SAMD11, NRG1, MME, BACC1, THEMIS2, B3GALT2, GCM1, IRX3, PFAS

Column: Table_4.xlsx-Sheet2-Symbol; Table_4.xlsx-Sheet7-Symbol
Genes (627): LRRC15, DOK2, OR14A16, RPH3A, TBKBP1, PCDH10, ANXA4, CLPP, SARM1, F3, CIMIP5, CTDNEP1, HGFAC, HOXA1, GRXCR2, SLC38A1, PLCD1, LMOD1, NPPA, SLC7A14, KCTD15, FRMPD2, KRT40, PRLHR, CEMIP2, ARID5B, PCDHB15, RGS20, R3HDML, GIMAP1-GIMAP5, SLC2A11, NOTO, FOXG1, LRRC75A, PLEK2, SCRIB, KCNA3, RNF123, LRRTM1, ZC2HC1A, SERPINA3, PLEKHS1, COL9A1, MAB21L4, DCN, BCAN, PAK6, PCK1, GPNMB, PYROXD2, SOX2, ASPHD2, IL4I1, S100A12, IRX5, MYOCD, H4C15, IRX2, LIPC, BEAN1, IL33R, STMN2, PCSK4, ISL2, CD248, GDPD2, JPH3, RAD51AP2, FOXL1, SACK1F, FHAD1, PTH2R, STEAP4, TSHR, C1orf53, HCK, HOXB8, CDH22, CNTNAP2, STAT6, EPOP, SFN, MPZ, SYBU, P2RY4, LILRB4, DKK1, HSD11B1, TNMD, PCARE, TH, CACNA1S, MYLK, RRH, SCN11A, DLX3, MYRFL, SKAP1, RAB17, HOXA11, CIB3, SERPIND1, TGM2, SYT13, RAB40B, ADAM20, STARD9, GPR15, ZNF385D, KCTD8, FAM180A, VIL1, S100A16, SH2D1B, LCK, HOXC9, IFITM5, ITIH3, SH3RF2, FHL1, KCNG1, TTC32, FHL2, FADS6, OTX2, SAA2, C1orf116, TMEM52B, RGS10, AFAP1, LBX1, LHX5, MALRD1, SLC16A8, RASAL1, HEPHL1, CTNND2, NRARP, VGLL3, PLCB4, CHRM4, JCAD, DLX2, SOX14, SLC19A3, IL17REL, SPATA1, SYT7, ATP8B1, A4GALT, DHH, TMEM182, KRT73, PI15, GLT8D2, DSCAML1, TAL2, MYL1, HIGD2A, LINGO3, ALDH1L2, CFAP90, AHR, GFAP, DOC2B, KBTBD13, PLB1, MUC5AC, ATP6AP1, SYNPO2L, TBX1, RASL10B, HTR1A, TSPAN1, GC, MYH2, VSX1, NKX1-1, PTPN7, GABRE, EIF4E1B, HSPB7, IL1R2, MMP1, SAP30L, NSUN7, GPR37L1, OGFRL1, OTOG, PREPL, CCDC89, MAMDC2, IFITM10, PHYHIP, DRC9, AGPAT1, PCDHGA2, JPH2, AMPD1, XIRP1, RLBP1, GIP, UCN3, TAGLN, PPP1R14D, SNTG1, OPRK1, NXNL1, SMCO3, PKP1, GNG13, C3orf52, CD5, SLC24A4, CCDC125, SHOC1, PCDHGA5, SELP, ANO4, LIMS1, TUFT1, VEGFD, TBX6, SCN5A, SPO11, HEBP2, SKOR1, NPHS2, FNDC7, MYO18B, ASPN, S100A6, ACTA1, LILRB3, FLNC, ABI3, OCM2, NKX2-5, FHL3, SLAMF1, C1QL2, NR1H4, VSX2, ZMAT4, ANKRD1, COL8A1, ESRRB, CFAP210, ADGRV1, TASL, FBXL22, TCERG1L, IRAK4, PCDHB4, PCOLCE2, KRT75, CEP126, COL6A3, ANXA13, PLD5, SLC8A3, SHISAL1, DPEP1, IGDCC4, DES, GIMAP7, KLF5, HRH3, EGR4, DMRT2, RSPH10B, GAP43, PLPP7, CYP2J2, HMGA2, NMUR2, NEUROG1, HOXC12, SYNM, SPTLC3, PLCXD3, CACNA1C, PCDH9, ITGA8, ZAR1, DHX58, SEMA6C, PKHD1, ZHX1, CCDC39, PROK2, ARPC1B, DPT, APOC3, PLCD3, MEOX2, ACTN1, ALK, MAP4K2, CD28, TIMP2, IQCM, FAM149A, GPX7, ZCCHC24, TBX5, ALKAL2, DGKG, FBP2, HOXB3, TMEM255B, LOXL2, PMAIP1, RGCC, POU4F2, LAT2, LECT2, GPA33, KCNJ3, PCDHB8, SELE, TMPRSS15, TRPM5, UTS2R, KCNJ8, IRX4, KCNQ3, UPK3A, HYDIN, GP9, P2RY8, FSTL5, AGMO, KLF15, GDF7, UGT2A1, COMTD1, CCL1, EXOC3L4, PCYT1B, SLC9A2, IL2RA, KCNK13, HS3ST2, PCDHA2, NSG2, UBXN11, GPR83, IL21R, ST6GALNAC3, STYXL2, RSAD2, GDF5, HACD4, SLC26A2, NRG1, ELFN2, EPHA6, BAZ1A, ASB12, F7, EBF3, MAT2A, NEB, DNAH9, HOXB7, CCNY, FOS, CNKSR1, LTK, MFSD2B, APOH, MATK, SYNC, SLC6A17, SYT4, MCM10, KL, PLXDC1, NTS, SLC26A9, TLX1, MTNR1A, LPAR6, CABP7, GPR42, MATN3, ZEB1, SYTL5, PTX3, RORB, NEU2, DRC11, GKN2, HTR6, ENO2, TNFSF11, MSC, NTSR1, C6orf58, THSD7B, HOXD9, STX11, TNFRSF6B, GALR3, CAPG, SOX10, BMP5, IYD, MRTFB, ADAM32, SLC16A7, SLC24A3, GPR88, CXCL8, RUNX2, HLA-DRB1, RAI14, KIRREL3, IL12A, TM4SF19, TMEM154, HOXA5, HLA-DRA, CHRNA6, HSF5, CACNA1B, PLD4, CAPN3, TACR3, HOXC10, CHAT, FXYD6, LILRA6, PRDM1, FGF4, MCHR2, GPR171, CACNG4, GULP1, KCNK1, TGM6, DCSTAMP, DUSP22, CEBPA, VAV1, ADAMTS15, IKZF3, FSTL3, SULT6B1, TINAG, FGF12, COL6A6, OTX1, C1QTNF8, ANKRD34B, BARHL2, KCNH2, CRTAM, P2RY14, SST, ZAR1L, C6, CD79B, PLA2G4B, TRIM27, PDLIM5, WSCD2, COL16A1, NPY5R, A2ML1, RAP1A, SIGIRR, WFDC2, CDH10, CLEC3A, FOSB, FGF13, PSAP, CERKL, WNT11, FGF8, TRPC4, ROCK1, DACH1, TMEM271, ENTPD3, TMEM40, S100A11, BRSK1, TINAGL1, CLCA1, CD14, MMD2, IMPA2, MLNR, SOX18, PROKR1, GRM4, CPZ, NEUROD4, NEXN, PDE1B, PRDM14, ADAMTS12, SOST, LIMCH1, HGH1, B3GALT2, KCNG4, LVRN, A2M, GJA3, FEZF2, RGS14, CALCA, SNTN, PPP1R3A, SLC16A12, EHD2, EDA2R, THRB, SLC37A2, CIMIP4, ZAN, REDIC1, SUSD5, CYP26C1, BPTF, RBFOX3, FCER1G, NR1D1, FGF2, FUT9, BCL2L15, PRRG1, RASEF, HAS3, HSPB1, MYORG, SYT6, HRH2, LZTS3, COMP, USP8, MYL4, CFAP263, HHLA1, KCNN3, KCNE3, TACR1, CBX7, IL2RB, GPR20, UTS2B, VIM, MMP7, CEND1, EVA1C, TCF7L2, SOCS3, CNGB1, HEPACAM, GPR174, CR1, ATF3, GPM6A, SLC26A4, CD244, ARSJ, ADD2, CDH18, TUBA4A, AEBP1, MGST2, DYNC1LI2, FUT7, SYNPO2, AFF3, RHOJ, ENTPD8, TNFRSF10B, FAS, MUC4, VWDE, HOXA2, ZC3H12D, KCNH8, GCG, PLLP, ABCB11, SLC30A8, ANKRD12, PRKN, KMO, PDLIM3, CAPN13, GPR68, NT5E, CTAGE1, EEF1A2, STARD13, FOXF2, POU4F3, C4orf54, LILRA4, C16orf96, RAB3C, CELF6, SORBS1, GLYATL3, NETO1, GRM1, KCNIP2, PLAAT1, ITGA2B, MYO7B, SRL, ACAN, NPW, S100A1, LDB2, IGSF1, ADAMTSL5, PRKAR2B, FAM117B, CTLA4
